Gene lists read by software from the paper's tables and supplementary files (Rummagene). Names were converted to human gene symbols, whatever the organism studied; row order is not kept.

Genes (40): DOCK2 TRIP10 RASSF5 WASF2 EZR FLNA STK4 YWHAQ VCL MYLK ROCK1 GSN FERMT3 PXN MYH9 ACTR2 CTSZ WIPF1 RHOA DIAPH1 SHARPIN ACTR3 LCP1 WASHC1 RAC1 CORO1A ACTN1 WAS CDC42 MSN INF2 CFL1 DBN1 MYO1G TLN1 SRGAP2 FMNL1 DOCK8 RAP1A PFN2
Column: fimmu-06-00586.nxml--Gene
Caption: on the molecules whose function has been elucidated in T lymphocytes. For clarity, Table **1**  Molecular actors contributing to actin cytoskeleton remodeling in T lymphocytesACTN1ACTR2ACTR3CTSZCDC42TRIP10CFL1CORO1ADOCK2DOCK8DBN1EZRFLNAFMNL1GSNYWHAQINF2FERMT3LCP1DIAPH1MYLKMSNSTK4MYO1GMYH9PXNaPFN2RAC1RAP1ARASSF5RHOAROCK1SHARPINSRGAP2TLN1VCLWASH1WASWASF2WIPF1

Paper: PMC4649030
